Paper: PMC7408087
Gene lists read by software from the paper's tables and supplementary files (Rummagene). Names were converted to human gene symbols, whatever the organism studied; row order is not kept.

Column: biomolecules-10-00997.nxml--Gene
Caption: h, followed by unsupervised clustering for differentially expressed genes in SIRT1-mediated signaling (Figure 2A,B, **Table 1**)  Expression of specific genes in IPF myofibroblasts of CCL-191 line incubated with CMH and the vehicle, correspondingly, calculated by 2−∆∆Ct, the data are represented as mean ± standard error of the meanXRCC6HIC1SIRT1TP53AIP1TP53PRKCDBPPPP1R13BBCL2L11CFLARTP53INP2MCL1E2F1AIFM1CFLAR-AS1BAXCASP9DIABLOBCL2L10PRKCDCASP8
Genes (19): TP53INP2, PPP1R13B, SIRT1, BAX, TP53AIP1, BCL2L10, CASP9, CFLAR, CASP8, AIFM1, TP53, PRKCD, MCL1, DIABLO, XRCC6, E2F1, CAVIN3, HIC1, BCL2L11
